Paper: PMC4321654
Source: Rummagene, which extracts columns of genes from supplementary tables. Genes are given as human symbols even where the study used another organism, and not in the table's order.

Column: ott-8-323.nxml--Groups
Caption: a plate with electric nodes on the surface allowing measurement of changes in impedance (**Table 1**)  Experimental groups and their descriptionsG1G2G3G4G5G6
Genes (5): BAG6, C6orf47, CLIC1, GPANK1, PRB3
